Source: Rummagene, which extracts columns of genes from supplementary tables. Genes are given as human symbols even where the study used another organism, and not in the table's order.

Genes (742): AADAT, AAR2, ABAT, ABCA5, ABCC8, ABCD3, ACOT4, ACTA2, ADAMTS15, ADGRF1, AFF3, AFTPH, AGPAT4, AGR3, AHCYL2, AHR, AIF1, AKAP13, AKAP6, AKT3, ALCAM, ALDH1A3, AMOTL1, AMPD1, ANKRD30A, ANKRD30B, ANXA1, AP1M2, APCDD1, AQP5, AR, ARHGAP20, ARHGAP21, ARHGAP26, ARHGAP28, ARHGAP32, ARHGAP40, ARHGAP5, ARHGEF10, ARHGEF25, ARID5A, ARL4A, ARL4C, ARRDC3, ASAH1, ATG16L1, ATL2, ATOSA, ATOX1, ATP10D, ATP2B1, ATP2B4, ATP6AP1, ATP6AP2, ATP6V0A4, ATP8B4, AZGP1, B3GALT5, B3GNT3, BBOX1, BBS7, BCL9, BHLHE40, BHLHE41, BICC1, BLTP1, BLVRA, BNIP3L, BOC, BRCC3, BRI3BP, BSPRY, BTN3A3, C10orf90, C11orf71, C1S, C1orf162, C3, C5AR2, C5orf22, CA12, CA8, CACHD1, CACNA1D, CALD1, CAP2, CAPN13, CAVIN3, CBX4, CCDC125, CCDC82, CCDC88A, CCL28, CCNG2, CCNO, CCR6, CCSER1, CD200, CD47, CD86, CDC50B, CDH3, CDIN1, CDK14, CDK6, CELSR1, CENPW, CEP112, CEP43, CERS2, CERS6, CFAP43, CFAP44, CFDP1, CFI, CHD9, CHI3L1, CHN1, CHPT1, CHST9, CIB1, CLDN8, CLEC2B, CLGN, CLIC5, CLIP4, CLXN, CNN1, CNNM1, CNTFR, CNTLN, COBLL1, COL17A1, COL4A5, COQ4, CORO2A, COX7A2, CPEB2, CPED1, CPS1, CPTP, CRABP1, CRAT, CRISPLD1, CRYAB, CRYBG3, CSF2RA, CSRNP3, CX3CL1, CXCL12, CXCL16, CXCL2, CXCL5, CYB5A, CYB5D1, CYB5R2, CYLD, CYRIA, CYYR1, DAAM2, DAB2, DAB2IP, DACH1, DCN, DDR2, DEGS2, DEK, DENND2B, DEPP1, DHCR24, DIAPH2, DMD, DNAH14, DNAH7, DNAJC4, DNALI1, DNMBP, DOCK10, DOCK7, DOP1B, DPYSL3, DSC2, DSE, DSG1, DSG3, DST, DUSP16, DUSP4, DYNLT1, DZIP1, ECSIT, EDN1, EFCAB12, EFEMP1, EFEMP2, EFHD1, EFNA5, EGF, EGFR, EHBP1, EHMT1, EIF2AK1, ELAPOR1, ELF5, ELOVL5, ELP2, EMP2, ENPP2, ENPP4, ENTPD1, EOGT, EPB41L2, EPB41L4A, ERAP1, ERBB2, ERBB3, ERBB4, ERP27, ESR1, EVL, FAH, FAM135A, FAM13A, FAM13C, FAM171A1, FAM174B, FAM184A, FAM20A, FAM20C, FAM234B, FAM3D, FANK1, FARP1, FAS, FASN, FAT2, FAT4, FBP1, FBXO2, FBXO32, FBXO36, FBXW7, FECH, FHAD1, FLNA, FLOT1, FLT3, FMNL2, FOLR1, FOXA1, FREM1, FRMD6, FSIP1, FSTL1, FZD7, G6PC3, GABRP, GALNT7, GAREM1, GAS1, GATA3, GBP2, GBP6, GCLC, GCNT2, GDE1, GGPS1, GGTA1, GHR, GIT2, GLG1, GLIPR2, GLS, GLT8D2, GLUD2, GOLIM4, GP2, GPC4, GPR160, GPR174, GPR63, GRAMD2B, GREB1, GUCD1, GXYLT2, GYG2, H2AZ2, HAPLN3, HBZ, HERC5, HEY2, HFM1, HMCN1, HNMT, HOOK1, HOXA4, HOXB2, HPN, HPS5, HS6ST3, HSF2, HSPA4L, HYCC1, ICA1, ID4, IDH1, IFI16, IFI44, IFNAR2, IFNK, IFRD1, IGSF10, IGSF21, IGSF3, IGSF8, IL1R2, IL20RA, IL34, IL6ST, INF2, INTS6L, IPPK, IQUB, ISLR, ISM1, ITGB7, ITGB8, ITIH5, ITM2A, JAM2, JCHAIN, JMJD1C, KARS1, KCNH8, KCNJ2, KCNMB1, KCNN4, KCNT2, KCTD3, KDM4B, KIAA0040, KIAA0319L, KIAA1549L, KIF16B, KIRREL1, KIT, KLF5, KLHL13, KLK5, KLK6, KRR1, KRT15, KRT18, KRT5, L3MBTL3, L3MBTL4, LAD1, LAMP1, LASP1, LCN2, LHFPL2, LIAT1, LMAN2, LMX1B, LOXL2, LOXL4, LPIN1, LRFN5, LRG1, LRIG3, LRP1, LRP6, LSM12, LTF, LUC7L3, LYN, LYPD6, LYPLA1, MAL2, MAMDC2, MAML2, MAN2B2, MANSC1, MAP1B, MAP2, MAP2K6, MAP4K4, MAP7D3, MAPK13, MAPT, ME2, MEA1, MEGF9, MEIS2, MEP1B, MERTK, METAP1, MFGE8, MICU3, MID1, MIPEP, MIS18BP1, MLEC, MLPH, MME, MMP7, MPEG1, MRAS, MREG, MS4A6A, MSN, MTAP, MTCH2, MTSS2, MUC1, MUC15, MYB, MYEOV, MYH11, MYL9, MYLK, MYO1E, N4BP2L1, NAP1L1, NAPA, NCALD, NCDN, NCOA7, NDRG2, NDUFA3, NDUFV2, NECTIN2, NEK10, NEK11, NELFB, NEXN, NFAT5, NFIB, NFKBIZ, NHSL3, NINJ1, NMT2, NOSTRIN, NRG1, NRP2, NSA2, NSF, NT5C2, NT5DC1, NUDT12, NXF1, NYNRIN, OGFRL1, OLFM4, OLFML3, OR2C3, OR4C13, OTUD7B, OVOL1, OXER1, P3H2, PADI2, PAMR1, PARPBP, PATZ1, PBOV1, PCDH1, PCNX2, PCNX3, PDE1C, PDE7A, PDE9A, PELI1, PELI2, PGCKA1, PGK1, PHACTR2, PHIP, PHKA1, PHYHIPL, PIGR, PIGT, PIGV, PIK3C2G, PIK3R1, PIP4K2C, PKD2, PKIB, PKM, PLA2G4A, PLA2R1, PLCD4, PLCG2, PLCZ1, PLD1, PLEKHF1, PLEKHF2, PLEKHG1, PLEKHH2, PLEKHM3, PLXDC2, PLXNA1, PNPLA2, PNPLA4, POLR1E, POLR2L, POLR3D, PON2, PPARGC1A, PPM1L, PPP1R12A, PPP1R14A, PPP3CA, PRDM1, PRDM5, PRDX1, PRDX3, PRICKLE1, PRKCA, PRKD1, PRLR, PRNP, PROM1, PRR15L, PRRG1, PRSS48, PSMB10, PSME3, PTAR1, PTCHD1, PTPN14, PTPRZ1, QDPR, QKI, RAB11FIP4, RAB11FIP5, RALGPS2, RAPGEF1, RAPGEF2, RARRES1, RASA2, RASEF, RASGEF1B, RAVER2, RBL1, RBM24, RBM47, RBMS1, RBMS3, RCAN1, RCSD1, REEP6, RGCC, RGL1, RGL2, RGS2, RHOB, RLN2, RNF113B, RNF146, RNF170, RNF217, ROGDI, ROR1, RP1, RPA3, RPL4, RREB1, RSPO3, RUNX1T1, RYR3, S100A1, S100A6, S100B, SACK1B, SACS, SAMD15, SAMD5, SAMHD1, SCGB2A1, SELENOI, SELENOT, SEMA3D, SEMA5A, SERINC2, SERP1, SERPINA11, SERPINB5, SERPINF1, SERPING1, SFRP1, SFT2D2, SFXN2, SH2D1A, SH3BGRL, SH3GLB2, SIAH2, SIDT1, SLC13A2, SLC16A6, SLC1A4, SLC25A12, SLC25A27, SLC25A33, SLC25A37, SLC25A39, SLC26A2, SLC27A2, SLC28A3, SLC2A12, SLC34A2, SLC35E1, SLC35E3, SLC35F6, SLC38A1, SLC39A6, SLC39A8, SLC39A9, SLC44A1, SLC44A4, SLC6A14, SLC6A16, SLC7A8, SLC9A1, SLC9B2, SLCO3A1, SLFN11, SLFN13, SLPI, SMAD2, SMCO4, SMIM14, SNAI2, SNCAIP, SNX2, SOBP, SORD, SORT1, SOSTDC1, SOX10, SP4, SPDEF, SPINT2, SPRED2, SRP9, SRPX, SSBP2, ST3GAL6, ST6GALNAC1, ST6GALNAC5, ST8SIA2, ST8SIA6, STARD9, STC2, STK38, STOX1, STOX2, STRBP, SUB1, SVIL, SYNM, SYNPO2, SYT17, SYTL2, TAB3, TAF4B, TANK, TATDN1, TBC1D9, TCF7L1, TCF7L2, TFAP2A, TFAP2C, TGFA, TINAGL1, TLE4, TLR2, TLR4, TLR7, TMBIM6, TMED3, TMEM219, TMEM25, TMEM254, TMEM255A, TMEM268, TMEM59, TMEM62, TMEM63C, TMEM87B, TMOD1, TNFRSF11A, TOM1L1, TP63, TPM2, TRAK2, TRAPPC14, TRIM2, TRIM22, TRIM29, TRIP12, TRPC1, TSBP1, TSHZ2, TSPAN13, TSPAN17, TTC39A, TTC6, TUBA1A, TUBB2B, TUBB6, TUT4, UACA, UBXN10, UCP2, UHMK1, USP31, VIM, WBP1L, WFDC2, WFS1, XBP1, YEATS2, YIPF6, ZBTB41, ZEB2, ZFP1, ZG16B, ZKSCAN1, ZNF169, ZNF334, ZNF385A, ZNF462, ZNF521, ZNF552, ZNF587, ZNF668, ZNF703, ZNF711, ZNF75A, ZNF92, ZRANB2
Column: 13058_2019_1157_MOESM2_ESM.xlsx-SupplTable1-adj_p_0_05-Unnamed_1; 13058_2019_1157_MOESM2_ESM.xlsx-SupplTable1-adj_p_0_05-Unnamed_2
Caption: The integrity of RNA in tissue sections was assessed by amplifying 5′ fragment (nucleotides 1355–147**2**)  Table S1. Probesets that are differentially expressed (1039 probesets). Table S2. Probesets selected by p < 0.005 used for hierarchical clustering by AGNES (99 genes). Table S3. Probesets selected by PAM (139 genes). Table S4. Zero-order gene network. Table S5. Primers for RT-qPCR. (XLSX 204 kb)

Genes (75): ARHGAP26, ARRDC3, BSPRY, C1S, CA12, CALD1, CCDC82, CCL28, CCSER1, CNNM1, CX3CL1, CXCL2, DEK, DMD, DST, DUSP4, DZIP1, EGFR, ERBB2, EVL, FAM13A, FBXW7, FOXA1, GABRP, GATA3, GGTA1, GLIPR2, HPN, ID4, IL34, KCNH8, KCNT2, KDM4B, KIT, KLK5, KRT15, KRT5, LPIN1, LTF, MAL2, MAML2, MAP1B, MEP1B, MID1, MIS18BP1, MME, MYO1E, NCALD, NCOA7, NDRG2, PAMR1, PDE1C, PELI1, PIK3C2G, PIK3R1, PLA2R1, PLCZ1, PLEKHG1, PLEKHH2, PLXDC2, PRNP, PTCHD1, QKI, SFRP1, SLC25A37, SLC34A2, SLC39A6, STARD9, TAB3, TCF7L1, TLE4, TLR2, TMEM268, XBP1, ZNF462
Column: 13058_2019_1157_MOESM2_ESM.xlsx-SupplTable2-adj_p_0_005-Unnamed_1; 13058_2019_1157_MOESM2_ESM.xlsx-SupplTable2-adj_p_0_005-Unnamed_2

Genes (93): AGR3, ANKRD30A, ANKRD30B, ANXA1, AR, ARHGAP26, ARL4A, ARRDC3, ATL2, ATOSA, AZGP1, BHLHE40, CA12, CALD1, CCL28, CELSR1, CERS6, CLGN, CNN1, CRYAB, CX3CL1, CXCL2, DEK, DHCR24, DMD, DST, DUSP4, EFNA5, ELF5, ELOVL5, EMP2, ESR1, EVL, FAM234B, FOXA1, GABRP, GALNT7, GBP2, GP2, GPR160, GRAMD2B, GREB1, ID4, IL6ST, JCHAIN, KDM4B, KIAA0040, KIT, KRT15, KRT5, LTF, MAML2, MAP1B, MID1, MLPH, MMP7, MREG, MUC1, MUC15, MYB, NCALD, NCOA7, NDRG2, NEK10, NFIB, PIGR, PIK3C2G, PLEKHH2, PROM1, PRR15L, PTCHD1, RARRES1, RBMS1, REEP6, SAMD5, SFRP1, SIAH2, SLC1A4, SLC25A37, SLC28A3, SLC34A2, SLC38A1, SLC39A6, SLC44A4, SLPI, SORD, SPDEF, SUB1, TBC1D9, TFAP2A, TTC39A, TTC6, XBP1
Column: 13058_2019_1157_MOESM2_ESM.xlsx-SupplTable3-pamsignature-Unnamed_1; 13058_2019_1157_MOESM2_ESM.xlsx-SupplTable3-pamsignature-Unnamed_2

Genes (61): ACTA2, AGPAT4, AHR, AKAP13, AR, ARHGAP26, ARHGAP5, CDK6, CHN1, CSF2RA, DAB2, DCN, DMD, EFNA5, EGF, EGFR, ERBB2, ERBB3, ERBB4, ESR1, FBXW7, FOXA1, GATA3, KDM4B, KIT, KLF5, LAMP1, LPIN1, LYN, MMP7, MSN, MYB, MYH11, MYL9, MYLK, NCOA7, NELFB, NRG1, PDE9A, PIK3C2G, PIP4K2C, PLCD4, PLCG2, PLCZ1, PPP1R12A, PPP1R14A, PRDX1, PRKCA, RBL1, RHOB, RPL4, SMAD2, SPDEF, SVIL, TGFA, TLR4, TPM2, TUBA1A, TUBB2B, TUBB6, XBP1
Column: 13058_2019_1157_MOESM2_ESM.xlsx-SupplTable4-ZeroOrder_Genes-Label

Paper: PMC6598287
